Paper: PMC4960139
Gene lists read by software from the paper's tables and supplementary files (Rummagene). Names were converted to human gene symbols, whatever the organism studied; row order is not kept.

Column: 10616_2014_Article_9841.nxml--Surface_antigen
Caption: were negative for hematopoietic markers and they expressed typical MSC markers on their surface [CD1**3**]  Immunophenotype of BM-MSCs cultured in PL1-mediumCD44CD49eCD13CD90CD73CD29CD105HLA-ABCCD14CD19CD34CD45HLA-DR
Genes (10): THY1, PTPRC, CD14, ITGA5, CD44, ANPEP, CD34, ITGB1, NT5E, CD19
